Paper: PMC5808074
Source: Rummagene, which extracts columns of genes from supplementary tables. Genes are given as human symbols even where the study used another organism, and not in the table's order.

Column: leu2017177x8.xlsx-Supplementary_Table_2-Unnamed_5
Caption: Click here for additional data file
Genes (1638): A2ML1 AARS2 AASDH ABCA12 ABCC10 ABCC12 ABCC9 ABCG2 ABI2 ABLIM3 ABT1 ACAP2 ACAP3 ACBD5 ACE ACOT12 ACP4 ACSBG1 ACTB ACTG1 ACTL9 ACVR1 ADAD1 ADAM11 ADAM18 ADAM23 ADAMTS18 ADAMTS19 ADAMTS20 ADAMTS3 ADAMTS5 ADAMTS8 ADAMTSL1 ADCY10 ADGRA2 ADGRA3 ADGRB2 ADGRB3 ADGRF1 ADGRG6 ADGRL2 ADGRL3 ADH7 ADHFE1 ADNP AGAP1 AGFG2 AGL AGO4 AGPS AGXT2 AHRR AIFM1 AIMP2 AK9 AKAP7 ALDH1L1 ALPK2 ALX4 AMER2 AMH AMOTL2 AMTN ANK1 ANK2 ANK3 ANKEF1 ANKFY1 ANKRD12 ANKRD30A ANKRD30B ANKRD50 ANKRD62 ANKRD65 ANKRD7 ANKS1A ANKS1B ANO5 ANXA1 AOAH AOPEP AOX1 AP1S2 AP4S1 APBB1 APBB2 APEX2 APLP2 APMAP APOOL APPBP2 AQP1 AQP7 ARAF ARAP2 ARCN1 ARF6 ARFGAP3 ARFGEF2 ARFGEF3 ARHGAP29 ARHGAP45 ARHGAP6 ARHGEF10L ARHGEF11 ARHGEF12 ARHGEF15 ARHGEF4 ARID1A ARL14 ARL4A ARMC10 ARMC3 ARMC9 ARMCX3 ARPP21 ARRDC3 ARRDC5 ASAP1 ASB3 ASB4 ASB5 ASF1A ASIC2 ASPM ATAD2 ATE1 ATG2A ATM ATOSA ATOSB ATP2C2 ATP5IF1 ATP9B ATRX ATXN7L1 AURKA AVPR1A B3GALNT1 B3GALT4 BACH2 BBOX1 BCAN BCL2 BCL2L11 BCL2L13 BCL6B BCOR BDP1 BEND2 BEND4 BFSP1 BHLHE40 BIRC3 BLTP1 BMP2 BMP5 BMPER BNC1 BOLL BPIFB6 BPIFC BRAF BRAT1 BRCA2 BRD8 BRF1 BRIP1 BTBD18 BTBD2 BTBD3 BTG1 BTG3 BTN2A1 C10orf53 C10orf71 C10orf88 C11orf16 C12orf75 C14orf132 C17orf75 C19orf47 C1QTNF3 C1orf226 C2CD2 C3orf52 C5orf22 C6orf118 C8orf34 CA10 CABP1 CACNA1B CACNA1H CACNG4 CACNG8 CADM2 CADPS CALM1 CAMK1G CAMK2B CAMK2D CAMK2G CAPN13 CAPZA3 CARD11 CARD8 CARMIL1 CASKIN2 CAST CASZ1 CATSPER1 CAVIN2 CBL CBR3 CBX6 CCDC112 CCDC122 CCDC171 CCDC181 CCDC191 CCDC38 CCDC73 CCL7 CCT7 CD163L1 CD164 CD276 CD33 CD36 CD3G CD83 CDA CDC14A CDH10 CDH12 CDH2 CDH23 CDH5 CDH6 CDH9 CDK19 CDK5RAP2 CDK6 CDK8 CDS1 CEBPA CELSR2 CEMIP2 CEP135 CEP250 CEP295 CERT1 CFAP263 CFAP74 CFTR CHAT CHD2 CHD5 CHD7 CHD9 CHDH CHEK2 CHIC1 CHKB CHODL CHPF2 CHRNA5 CHST13 CHSY3 CHTF8 CISD2 CLCN5 CLCNKA CLDN16 CLEC16A CLEC18A CLEC18B CLEC4A CLEC5A CLMP CLYBL CMPK1 CMTR2 CNKSR2 CNOT12 CNOT7 CNPY1 CNTLN CNTN1 CNTNAP2 CNTNAP4 CNTNAP5 COBL COBLL1 COL14A1 COL21A1 COL25A1 COL27A1 COL4A5 COL6A3 COL6A5 COL6A6 COX19 COX20 COX4I1 COX7A2 CPAMD8 CPAP CPEB3 CPNE2 CPNE8 CRACDL CRAT CRCP CRISP2 CRKL CRPPA CRTAP CRYBB3 CSDE1 CSMD2 CSMD3 CSNK2A1 CSNK2A3 CTAGE1 CTNNA2 CTSD CTSG CUX1 CWC22 CXCR4 CYFIP2 CYP11B2 CYP19A1 CYP20A1 CYP21A2 CYP26B1 CYP2A7 CYP2C9 CYP3A43 CYP46A1 CYTH3 CYYR1 DAAM2 DAB2 DACH1 DAO DAPK1 DAZAP1 DBNL DCAF16 DCAF17 DCAF4 DCC DCDC1 DCLK1 DDC DDIT4L DDX31 DDX3X DEFB106A DENND4C DENND5B DGKG DGKI DHRS7C DHX57 DISP3 DLAT DLG2 DLGAP2 DMBT1 DMD DMPK DMRT3 DMXL2 DNAH1 DNAH11 DNAH12 DNAH17 DNAH2 DNAH3 DNAH5 DNAH7 DNAH9 DNAJA3 DNASE1L1 DNHD1 DNM3 DOCK4 DOK6 DOT1L DPP3 DPPA3 DPY19L3 DPYSL4 DQX1 DRC4 DRGX DSC3 DSCAM DSEL DSG2 DSG3 DSP DST DSTYK DTX1 DTX4 DUS3L DUSP2 DYRK1A DYRK4 DYSF EDC4 EDN1 EDNRA EFEMP2 EFNA2 EFR3A EGFR EGR1 EGR2 EIF2S1 EIF2S3 EIF4E EIF4E2 EIF5A ELAVL4 ELF4 ELMO1 ELMOD2 ELOA2 ELOVL6 EML6 ENOX2 ENPP6 EPHA2 EPHA3 EPHA4 EPHA5 EPHA7 EPHB2 EPPK1 EPS15 ERBB4 ERCC2 ERCC8 ESCO1 ESRRG ETNK2 ETV1 ETV7 EVA1A EVI5 EVX1 EWSR1 EXD2 EXOC6B EYA1 F11R F13B F9 FABP4 FADS2 FAM111B FAM124A FAM135A FAM135B FAM13C FAM168B FAM185A FAM217A FAM227A FAM47A FAM47C FAM78A FAM81B FAM86B1 FAT1 FAT3 FAT4 FBF1 FBN1 FBN2 FBN3 FBXL17 FBXO25 FBXW5 FBXW7 FCGBP FCGR1A FCGR3A FCHSD2 FEN1 FGA FGF12 FGF14 FGF18 FHAD1 FHL2 FIBIN FIGN FILIP1L FLG2 FLNB FLRT1 FMNL3 FN1 FOXD4L1 FOXG1 FOXK1 FOXP2 FOXP3 FOXQ1 FOXR2 FPGS FREM1 FREM3 FRMD1 FRMD4B FRMD8 FRS2 FRYL FSD1L FZD10 FZD3 FZD4 FZD6 FZR1 G2E3 GAA GABBR1 GABBR2 GABRA1 GABRA2 GABRA3 GABRA4 GABRB2 GABRE GABRG2 GALK1 GALNT18 GALNT7 GANAB GARIN1B GASK1A GASK1B GATA4 GBP5 GCNT1 GDAP2 GEMIN2 GFRA1 GGT1 GHDC GHRHR GIT2 GJA5 GJC2 GK3 GLIS2 GLIS3 GMPR GNAI3 GNAS GNAZ GNRHR GOLGA6C GOLGA7B GOLGA8A GOT2 GP2 GPAT4 GPATCH3 GPC5 GPLD1 GPR143 GPR158 GPR173 GPR179 GPR88 GPRC6A GPS1 GREB1 GREM1 GRHL2 GRID2IP GRIK2 GRIN3A GRIP2 GRK3 GRM1 GSTM5 GTF2E1 GUCA1C GUCY1A1 H2AC11 H2BC12 H2BC14 H4C9 HARS2 HAVCR1 HCAR2 HCRTR2 HEATR3 HEATR4 HECTD2 HEPHL1 HERC1 HERC2 HES6 HLA-E HMCN1 HMGCLL1 HMGN2 HNF4A HNRNPA3 HOXA1 HOXD11 HOXD9 HPDL HPS6 HS6ST1 HS6ST3 HSF2BP HTR2C HTR4 HYDIN IFFO1 IFNA1 IFNA7 IFT52 IFT57 IFT74 IFT81 IGF1 IGF1R IGF2BP1 IGFN1 IGLL5 IGSF1 IGSF22 IGSF3 IKZF3 IKZF5 IL10RA IL11RA IL18RAP IL20RA IL34 IL36R IL5RA IL7 IL7R IMPG2 INA INPP4B INSYN1 INTU IPO13 IQCB1 IQCE IQCN IREB2 IRF2BP2 IRF2BPL IRF4 IRS1 IRS4 IRX5 IST1 ISY1 ITGA7 ITGAX ITIH3 IVD JADE2 JCAD JPH3 KANK1 KANK4 KAT6B KAT7 KAZALD1 KBTBD11 KBTBD12 KCNA1 KCNA2 KCNA5 KCNB1 KCNC2 KCNC3 KCNC4 KCND3 KCNG3 KCNH1 KCNH5 KCNK4 KCNMA1 KCNN2 KCNT2 KCNU1 KCNV2 KDM4B KDM5B KDM5C KDR KDSR KHDC1 KHDRBS3 KIAA0040 KIAA0319L KIAA1217 KIAA1755 KIDINS220 KIF16B KIF26B KIF4B KIF6 KIR2DS4 KIT KLF2 KLF5 KLF6 KLHL12 KLHL4 KLHL6 KMT2C KMT5A KNTC1 KRT14 KRT17 KRT32 KRT74 KRT83 KRT84 KRT9 KRTAP10-2 KRTAP10-8 KRTAP2-3 KRTAP4-8 KY L3MBTL4 LACTB LAMB3 LAMB4 LAMC2 LAMP2 LARP6 LATS1 LCE1B LCE2B LCE5A LCN12 LCT LDLR LDLRAD3 LEP LGALS2 LGR4 LGSN LHX9 LIMD2 LNPK LONRF2 LPAR1 LPAR3 LPP LRATD1 LRCH1 LRCH2 LRFN5 LRP1B LRRC23 LRRC36 LRRC49 LRRC4B LRRC4C LRRC59 LRRK2 LRRTM4 LRTM3 LSAMP LSM14B LTN1 LUC7L LUM LUZP2 LY6D LY6E LYST LZTR1 MACF1 MACROH2A1 MAEL MAFB MAFF MAGEA3 MAGEB2 MAGEB6 MAGI1 MAGI2 MAL2 MAP3K1 MAP3K12 MAP3K20 MAP4 MAP7 MAPK8IP2 MAPK8IP3 MAPKAP1 MARCO MASP1 MAT1A MATCAP2 MATR3 MB21D2 MBNL2 MC1R MC2R MCAT MCCC1 MCRS1 MDGA2 MDH2 MED12 MED15 MED17 MED23 MED25 MED4 MEF2C MEGF10 MEGF9 MEIS1 METTL21A METTL26 METTL2A MEX3D MGAM MGAT1 MIA3 MIB1 MIB2 MICAL3 MICALL2 MICB MINDY2 MINK1 MIP MKRN1 MLIP MLLT3 MLXIP MMP15 MMP16 MMP17 MMP9 MMRN1 MOB4 MORC1 MORC4 MPDZ MPPED2 MRAS MRE11 MRFAP1 MRPL15 MRTFB MSRB2 MST1 MSTO1 MTCL1 MTCL2 MTTP MTUS1 MTUS2 MUC16 MUC2 MUC3A MX2 MYCT1 MYD88 MYH3 MYH6 MYH7B MYL3 MYL6B MYO10 MYO16 MYO3A MYO5A MYO7A MYOCD MYSM1 NAA11 NAA15 NALCN NAV2 NAV3 NBPF10 NBPF12 NCBP3 NCKAP5 NCOA3 NCOA4 NCOA6 NDUFAF7 NEB NEBL NEDD4 NELL1 NETO1 NEUROD4 NFATC1 NFIB NFKBIZ NFS1 NHSL1 NHSL2 NIBAN3 NID2 NIN NLGN1 NLGN4Y NLRP3 NLRP8 NOL9 NONO NOS2 NOTCH1 NOTCH3 NOTCH4 NPEPPS NPHS2 NPTX2 NR2C2 NR2F2 NR4A1 NR5A1 NRG1 NRK NRN1 NRSN2 NRXN1 NSMF NT5C1B-RDH14 NT5DC3 NTN3 NTNG1 NTRK2 NTRK3 NUDT4 NUP58 NUTM2G NXF1 NXF3 NXPE1 OCA2 OLA1 OPA3 OPALIN OPRK1 OR10A7 OR10G4 OR11G2 OR2B6 OR2T12 OR4C15 OR4E2 OR51L1 OR56B4 OR5M8 OR7A5 OR8G1 OR9G9 OSBP2 OSBPL8 OSBPL9 OTOF OTOG OTOGL OTUD4 OVGP1 PABIR1 PACS2 PAK6 PALMD PAPOLA PAPPA PAPPA2 PAQR6 PARD6G PARVG PATJ PAX3 PAX7 PCDH11X PCDH12 PCDH15 PCDH18 PCDH7 PCDHA10 PCDHAC2 PCDHB11 PCDHB6 PCDHB7 PCDHB8 PCDHGB1 PCDHGB3 PCDHGB5 PCLO PCYT2 PDCD2L PDE10A PDE1A PDE1C PDE3A PDE3B PDE4A PDE4DIP PDXK PDZD2 PDZRN3 PEAK1 PERM1 PERP PEX26 PFKFB2 PFN3 PGPEP1 PHLPP1 PI4KB PIGC PIK3C2A PIPOX PIWIL3 PKD1 PKD1L1 PKD1L2 PKD2L1 PKHD1 PKP4 PLAAT3 PLCB4 PLCG2 PLCH1 PLEKHG4B PLEKHG5 PLS1 PLSCR4 PLVAP PLXDC2 PLXNA3 PLXNA4 PLXND1 PML PMP22 PMS1 PMS2 PNLIPRP1 PNMA5 PNPLA3 POF1B POFUT3 POLI POLR2A POLR2F POLR3B POMT1 PON3 POPDC1 POT1 POTEC POTEE POU3F4 POU5F2 PPARGC1A PPFIA2 PPIAL4G PPM1D PPP1R10 PPP1R12B PPP1R15A PPP1R3C PPP2R2B PPP2R3A PPP6R3 PPRC1 PRAMEF1 PRDM11 PRDM2 PRDM9 PREB PRELID1 PREX2 PRIM2 PRKAG3 PRKAR2B PRLR PROM1 PROM2 PROX1 PRPF8 PRR16 PRR23B PRRC2A PRRC2C PRSS54 PRSS56 PRSS57 PRTFDC1 PRUNE2 PRX PRXL2A PSAT1 PSD3 PSMB11 PSMC2 PSMC3 PSME3IP1 PSME4 PTCH2 PTCHD3 PTEN PTGER3 PTGIS PTK7 PTPN11 PTPN12 PTPN13 PTPRD PTPRE PTPRG PTPRN PTPRR PTPRT PTX4 PXDC1 PXDN PXDNL QRFPR RAB10 RAB22A RAB39A RAB3B RAB3GAP2 RAB40C RAB6C RAB8B RABGGTB RAD50 RAG2 RALGDS RALGPS2 RAP2B RASA4B RASGRF2 RASL10A RASSF1 RASSF6 RAX2 RBFOX2 RBM17 RBM39 RBMX RCAN3 RDH16 RECK REEP3 RELN REXO4 RFWD3 RFX3 RGS11 RGS20 RGS6 RGS7 RGS7BP RHBDF1 RHBDF2 RHCE RIMS1 RIMS2 RIN2 RITA1 RMDN1 RMND5A RNF111 RNF123 RNF128 RNF14 RNF185 RNF215 RNF38 RNF41 RNLS ROBO1 ROBO2 RPE65 RPGR RPGRIP1 RPH3A RPL10 RPL4 RPS15 RPS2 RPS6 RPS6KA6 RPS9 RRBP1 RSPH6A RTL1 RTL6 RUBCN RYK RYR2 RYR3 SACK1B SAMHD1 SART1 SCN10A SCN1A SCN2A SCN4B SCN9A SCNN1A SCUBE1 SDK2 SDR42E1 SEC16B SEC24C SELENOI SEMA3A SEMA3C SEMA3E SEMA5A SEMA6B SEMA7A SERINC1 SERPINB5 SERPINB8 SERTAD1 SESN1 SETD3 SETX SEZ6L SF1 SF3B1 SFSWAP SGK1 SGMS1 SH2D1A SH3PXD2B SH3RF2 SH3TC2 SHANK1 SHISA4 SHISAL2B SHROOM1 SIMC1 SIPA1 SKI SKIL SLA2 SLC12A1 SLC12A2 SLC13A1 SLC15A3 SLC16A1 SLC1A4 SLC20A2 SLC22A2 SLC22A9 SLC23A2 SLC24A2 SLC25A21 SLC25A22 SLC25A36 SLC25A53 SLC2A14 SLC2A5 SLC33A1 SLC35A3 SLC35E2B SLC35G5 SLC39A8 SLC44A2 SLC44A5 SLC51B SLC5A12 SLC5A4 SLC5A7 SLC5A8 SLC6A12 SLC6A14 SLC6A15 SLC6A4 SLC6A6 SLC8A3 SLC9A9 SLC9B1 SLC9C2 SLITRK2 SLITRK4 SLITRK6 SMAD3 SMAD4 SMAD5 SMARCA2 SMARCA5 SMARCAD1 SMARCD1 SMC6 SMCO1 SMIM21 SMPD4 SNAP25 SNAPC1 SNCAIP SNX1 SNX13 SNX18 SNX29 SNX4 SOCS2 SOCS3 SOCS4 SORBS1 SORBS2 SORCS3 SOX11 SOX12 SOX14 SOX6 SP140L SPAG7 SPATA31C2 SPATA31F1 SPATA6L SPATS1 SPDYE5 SPECC1L SPEF1 SPEF2 SPEG SPEN SPG11 SPHK2 SPOCK3 SPRN SPRR2G SPSB1 SPTAN1 SPTLC3 SRGAP1 SRL SRRM4 SRSF2 SRSF3 SRSF7 SSX5 ST3GAL6 ST6GAL1 STAM2 STEAP3 STK38L STK4 STK40 STON2 STRBP STRC STRN3 STT3B STX7 STXBP4 SUCLG2 SULF1 SUN3 SV2B SVEP1 SWT1 SYN2 SYN3 SYNJ2 SYNM SYNPR SYPL2 SYT1 SYT16 SYT4 SYTL2 TAB3 TACC2 TACR2 TAF5L TAF9B TAMALIN TANC1 TAOK1 TASL TBC1D25 TBC1D30 TCAF1 TCF24 TCHHL1 TCN1 TDG TECPR2 TECTA TENM4 TENT2 TEX15 TFAP2D TFCP2 TGM7 THADA THAP8 THBS1 THEMIS THOC2 THRA THSD7A TIAM1 TICRR TIFAB TIGAR TIGIT TJAP1 TLN2 TMBIM4 TMC2 TMCC2 TMEFF2 TMEM125 TMEM129 TMEM132C TMEM174 TMEM178B TMEM245 TMF1 TMPRSS3 TMPRSS9 TMT1B TMTC1 TMX1 TMX3 TNFRSF19 TNFRSF21 TNFRSF9 TNFSF13B TNFSF18 TNN TNNI1 TNPO1 TNS1 TOMM20 TOMM40 TOP1MT TOP2A TP53 TPM1 TPSAB1 TPSD1 TRAF6 TRAM1L1 TRAPPC10 TRAPPC6B TRDN TRERF1 TRIM48 TRIM54 TRIM58 TRIM61 TRIM64B TRIM77 TRIOBP TRMT11 TRMT13 TRPA1 TRPC3 TRPC4AP TRPC7 TRPM3 TSC22D2 TSHR TSKS TSLP TSPAN11 TSPAN6 TSPAN7 TSPEAR TTC17 TTC23L TTC24 TTC3 TTC5 TTC7A TTC9B TTLL11 TTN TUBB8 TWIST2 TYRO3 TYRP1 U2AF1 UBAC2 UBALD2 UBE2A UBE2W UBE3B UBL4A UBL7 UBP1 UGGT1 UGGT2 UGT1A8 UGT2B11 UGT3A1 UGT3A2 UHMK1 ULK1 UMPS UNC5B UNC5C UNC5D UNC79 UNC80 UPK3B UQCC1 UQCRB URGCP USH2A USP19 USP2 USP40 USP45 USP46 VANGL1 VANGL2 VASN VAX2 VCAM1 VEGFC VMP1 VPS13B VPS13C VPS53 VSIG10 VWA1 VWF WASF3 WASHC1 WDPCP WDR33 WDR41 WDR47 WDR86 WDR91 WDR97 WDSUB1 WDTC1 WFDC1 WFS1 WIF1 WNK1 WNK2 WNK3 WNT8A WSB1 WWC1 WWTR1 XCR1 XIAP XKR4 XPO1 XPOT YIPF6 YOD1 YWHAG YY1AP1 ZBED2 ZBTB20 ZBTB22 ZBTB41 ZBTB42 ZBTB6 ZC3H12B ZC3H6 ZC3H7A ZDHHC11 ZDHHC17 ZDHHC6 ZFHX3 ZFHX4 ZFP36L2 ZFP64 ZFP90 ZMIZ1 ZMYM6 ZNF106 ZNF2 ZNF239 ZNF254 ZNF263 ZNF286A ZNF311 ZNF334 ZNF33B ZNF385B ZNF395 ZNF428 ZNF462 ZNF500 ZNF521 ZNF532 ZNF536 ZNF579 ZNF580 ZNF587 ZNF609 ZNF614 ZNF652 ZNF662 ZNF672 ZNF708 ZNF717 ZNF763 ZNF771 ZNF774 ZNF787 ZNF821 ZNF84 ZNF860 ZNF883 ZNG1B ZSCAN25

Column: leu2017177x4.xlsx-Supplementary_Table_5-Unnamed_6; leu2017177x5.xlsx-Supplementary_Table_6-Unnamed_4; leu2017177a.nxml--Affected_genes
Caption: Click here for additional data file
Genes (11): ANKRD12 ATM BCL2 C13orf42 CADPS2 CDH12 KLHL6 LRP1B MEGF9 SUPT16H TAS2R16

Column: leu2017177x1.xlsx-Supplementary_Table_4-Unnamed_7
Caption: Click here for additional data file
Genes (40): ANPEP ARID2 B4GALT1 BCL2 BCL3 DGKH DIAPH2 DSG2 EPHA5 FNDC3A KCNJ12 KLF12 LINGO2 LPIN1 LSM12 MOB3B MTRF1 NXPH1 P4HA1 RALGAPA1 RNASEH2B SAXO1 SET SIRT5 SKA3 SLC9B1 SLCO5A1 SNAPC3 SPAG16 STT3B TBC1D1 TMPRSS15 TSEN2 TSPAN16 TWSG1 TYRO3 UBXN6 VTCN1 ZC3H7A ZFP37

Column: leu2017177x1.xlsx-Supplementary_Table_4-Unnamed_8
Caption: Click here for additional data file
Genes (17): CCND3 CCNJL DDX10 DDX50 DNAH14 DPP10 DPYD ENOX1 FAM222B GANC HFM1 IGH MRPS18A PHF12 SPAG16 USP3 WDR70
